Paper: PMC7661053
Gene lists read by software from the paper's tables and supplementary files (Rummagene). Names were converted to human gene symbols, whatever the organism studied; row order is not kept.

Column: pone.0241634.s003.docx-0-Genes
Caption: were avoided in the design of the primers. The target genes are listed in **S3 Table**  List of probes of the custom B-cell lymphoma panel.(DOCX)  Click here for additional data file
Genes (37): ARID1A, ATM, ATP6AP1, ATP6V1B2, B2M, BCL2, BRAF, BTK, CARD11, CCND3, CD79A, CD79B, CREBBP, CXCR4, EP300, EZH2, FAT2, FOXO1, ID3, MEF2B, MYC, MYD88, NOTCH1, NOTCH2, PIM1, PLCG2, PRDM1, PTPN1, RRAGC, SGK1, SMARCA4, STAT3, STAT6, TCF3, TNFAIP3, TNFRSF14, TP53
